Paper: PMC11746961
Gene lists read by software from the paper's tables and supplementary files (Rummagene). Names were converted to human gene symbols, whatever the organism studied; row order is not kept.

Column: CTM2-15-e70190.nxml-TABLE_1-Gene_name
Genes (10): PUS7L, PUS10, PUS3, RPUSD2, RPUSD1, RPUSD4, DKC1, PUS7, TRUB2, RPUSD3
